Paper: PMC3579216
Gene lists read by software from the paper's tables and supplementary files (Rummagene). Names were converted to human gene symbols, whatever the organism studied; row order is not kept.

Column: v1.xml-TABLE_I-Gene
Genes (5): ADAMTS14 IL1R1 IL36R SLC22A4 TNIP1

Column: v1.xml-TABLE_II-Gene; v1.xml-TABLE_E4-Gene
Genes (6): GSDMB HLA-DRA IL13 IL33 IL33R TSLP

Column: v1.xml-TABLE_E2-Gene
Genes (36): ADAMTS14 CDKN1B CMAS CNKSR3 CNTLN CNTN3 CSF2 DACH1 HEY2 IL1R1 IL3 IL36R LGR4 LPIN1 MAPK10 MED13L MRGPRX2 MSH6 NAV2 NCAM1 PDE3A PDLIM4 PIK3CG PPFIA2 PRDM15 RAPGEF6 SLC16A10 SLC22A4 SLC7A10 SNRPN TMEM255B TNIP1 TPD52 UBAC2 WWOX ZFAT
